Paper: PMC9633671
Source: Rummagene, which extracts columns of genes from supplementary tables. Genes are given as human symbols even where the study used another organism, and not in the table's order.

Column: fgene-13-909556.nxml--Description
Caption: cell markers (KIR2DL4), and DC markers (HLA-DPB1, HLA-DRA, HLA-DPA1, BCDA‐A, and BDCA‐4) in KIRC (**Table 3**)  Correlation analysis between CALR and related genes and markers of immune cells in TIMER2.0ImmunomodulatorsPD‐1(PDCD1)BTLALAG3TIM‐3(HAVCR2)TIGITIL-2RAIL-6CD80ICOSCD28GZMBTregCCR8STAT5BTGFβ(TGFB1)Th2STAT6STAT5AIL13TfhIL21Th1STAT4STAT1IFN‐γ(IFNG)TNF‐α(TNF)T cellCD3ECD2B cellCD79ACD8+T cellCD8BTh17IL17AMacrophagesIRF5COX2(PTGS2)CD163VSIG4MS4A4ANeutrophilsCD11b (ITGAM)CCR7Natural killer cellsKIR2DL3KIR2DL4KIR3DL1KIR3DL2KIR3DL3KIR2DS4Dendritic cellsHLA‐DQB1HLA‐DRAHLA‐DPA1BCDA‐1(CD1C)BDCA‐4(NRP1)CD11c (ITGAX)
Genes (32): IL21, CD163, CD2, CD3E, STAT6, CCR8, STAT5A, IL13, KIR3DL1, TIGIT, GZMB, IRF5, CD28, KIR3DL3, CD79A, CD80, STAT1, KIR2DL4, STAT4, ICOS, IL17A, KIR2DS4, BTLA, CD8B, VSIG4, IL6, STAT5B, MS4A4A, LAG3, KIR2DL3, CCR7, KIR3DL2
